Paper: PMC12408514
Gene lists read by software from the paper's tables and supplementary files (Rummagene). Names were converted to human gene symbols, whatever the organism studied; row order is not kept.

Column: Table1.docx-0-ID
Genes (16): ABCA4, APOE, APP, BCL2, DNMT1, GAPDH, HIF1A, HTRA1, KDR, MAPT, MMP2, MMP9, PGF, PPARG, TERT, VEGFA
